Paper: PMC4721565
Gene lists read by software from the paper's tables and supplementary files (Rummagene). Names were converted to human gene symbols, whatever the organism studied; row order is not kept.

Column: v1.xml-Table_2-Gene
Genes (36): AAMP AGO2 BRCA1 BRCA2 CCN2 CD2 CD40LG CLCN3 CRHBP CSF2 CSF3R DSCC1 EPCAM EPHB6 GLP1R GNL3 GPR19 HOXD13 IMPDH2 ITGB4 KLK5 MAPRE1 MMP15 NTRK1 PKNOX1 PLXND1 RAD23A RASGRF2 RYBP SDF4 SNX5 TFRC THBS3 TP63 WDFY3 ZIC3
